Paper: PMC10603685
Source: Rummagene, which extracts columns of genes from supplementary tables. Genes are given as human symbols even where the study used another organism, and not in the table's order.

Column: animals-13-03269.nxml--BTA
Caption: potential roles for tropical environment adaptations have been previously identified in different African zebus (**Table 2**)  Candidate genes putatively selected for tropical environment adaptations of Abigar cattle using two selection scan methods (Pi and FST)13HSF4SIRT15HSPA9HOXC13WIF1MZB1STING1DNAJC18SLC23A1RXFP2FAAP20SKI
Genes (12): DNAJC18, FAAP20, HOXC13, HSF4, HSPA9, MZB1, RXFP2, SIRT1, SKI, SLC23A1, STING1, WIF1
